Paper: PMC12436150
Gene lists read by software from the paper's tables and supplementary files (Rummagene). Names were converted to human gene symbols, whatever the organism studied; row order is not kept.

Column: 41380_2025_3042_MOESM1_ESM.pdf-31-Unnamed_4
Genes (6): AHRR, RARA, F2RL3, CPOX, MGAT3, ALPG
